Gene lists read by software from the paper's tables and supplementary files (Rummagene). Names were converted to human gene symbols, whatever the organism studied; row order is not kept.

Genes (6): AP2B1, ARPC4, CAPZA1, CAPZA2, CAPZB, RAB10
Column: 13024_2025_802_MOESM10_ESM.docx-3-Abbreviation

Genes (129): ACD, AGO1, AGO3, AGO4, ANAPC1, ANAPC10, ANAPC11, ANAPC15, ANAPC16, ANAPC2, ANAPC4, ANAPC5, ANAPC7, ASF1A, ATM, BMI1, CABIN1, CBX2, CBX4, CBX6, CBX8, CCNA1, CCNA2, CCNE1, CCNE2, CDC16, CDC23, CDC26, CDC27, CDK2, CDK4, CDK6, CDKN1A, CDKN1B, CDKN2A, CDKN2B, CDKN2C, CDKN2D, CEBPB, CXCL8, E2F1, E2F2, E2F3, EED, EHMT1, EHMT2, EP400, ERF, ETS1, ETS2, EZH2, FOS, FZR1, HIRA, HMGA1, HMGA2, ID1, IFNB1, IGFBP7, IL1A, IL6, JUN, KAT5, KDM6B, LMNB1, MAP2K3, MAP2K4, MAP2K6, MAP2K7, MAP3K5, MAP4K4, MAPK1, MAPK10, MAPK11, MAPK14, MAPK3, MAPK7, MAPK8, MAPK9, MAPKAPK2, MAPKAPK3, MAPKAPK5, MDM2, MDM4, MINK1, MOV10, MRE11, NBN, NFKB1, PHC1, PHC2, PHC3, POT1, RAD50, RB1, RBBP4, RBBP7, RELA, RING1, RNF2, RPS27A, RPS6KA1, RPS6KA2, RPS6KA3, SCMH1, SP1, STAT3, SUZ12, TERF1, TERF2, TERF2IP, TFDP1, TFDP2, TINF2, TNIK, TNRC6A, TNRC6B, TNRC6C, TP53, TXN, UBA52, UBB, UBC, UBE2C, UBE2D1, UBE2E1, UBE2S, UBN1, VENTX
Column: 13024_2025_802_MOESM10_ESM.docx-6-Gene

Paper: PMC11792374
